Source: Rummagene, which extracts columns of genes from supplementary tables. Genes are given as human symbols even where the study used another organism, and not in the table's order.

Genes (10): CEBPB ATF4 FAS DDIT3 BAX ERN1 TRIB3 ATF3 PPP1R15A EZH2
Column: 41392_2020_248_MOESM1_ESM.docx-0-Gene
Caption: without prior cell-type selection using a specimen obtained from a chemotherapy-resistant patient (Supplementary Fig. **1a**)  Supplementary Information

Paper: PMC7518281
